Source: Rummagene, which extracts columns of genes from supplementary tables. Genes are given as human symbols even where the study used another organism, and not in the table's order.

Genes (5): FOXC2, GATA2, GJA4, ITGA9, TIE1
Column: jci-134-176577-s055.xlsx-Figure_4D-Unnamed_0

Genes (6): ANGPT2, APLN, ESM1, PIEZO1, PRDM1, TIE1
Column: jci-134-176577-s055.xlsx-Suppl_Fig_2B-Unnamed_0

Paper: PMC11093609
